Gene lists read by software from the paper's tables and supplementary files (Rummagene). Names were converted to human gene symbols, whatever the organism studied; row order is not kept.

Genes (41): LRG1, CPN1, CFHR3, HP, C4BPA, CD5L, KRT2, APOF, UBC, HBB, SAA4, APCS, HPX, CHGA, F10, CA1, EFEMP1, F12, CAMP, APOD, PVR, CFHR5, C4BPB, CRP, PRDX2, S100A9, CD14, APOM, PROS1, CA2, BLVRB, HABP2, PLG, C4A, MST1, C7, F2, FTL, C1QA, FETUB, CAT
Column: pone.0046153.pdf-0-Unnamed_0

Genes (20): ALB, IGFALS, ITIH2, SERPINA4, VTN, C5, CNDP1, PPBP, ITIH1, APOC2, C3, MAN1A1, THBS1, VWF, APOB, LCP1, APOE, SOD3, VCAM1, SERPINA10
Column: pone.0046153.pdf-1-Unnamed_0

Genes (286): OLFM1, TPM1, LBP, CFP, CLU, CHL1, FCN3, PRSS1, GC, C6, CAT, CNTN1, LUM, LAMP1, OVCH1, APOF, C5, ENPP2, DAG1, C3, FGA, FGB, UBC, MASP1, APOH, C8B, F11, CFL1, HGFAC, FN1, APOA1, HSPG2, CALM2, FBLN1, CFI, SPARC, KNG1, PGLYRP2, ADIPOQ, FTL, C4BPA, ICAM2, PLXDC2, MIER1, CNDP1, PROZ, COLEC11, HECTD4, IGFBP3, GOLM1, C9, S100A9, HSP90B1, SERPIND1, C8A, ANPEP, CTSZ, C1RL, MST1, CENPO, HRG, C1R, KRT9, MINPP1, F7, PTPRG, NRXN2, VCAM1, CRIM1, NID1, GSPT1, ATRN, ITIH1, KLKB1, SPARCL1, APCS, SERPINF2, MASP2, CRISP3, EP400, APOM, SELENOP, NCAM1, C7, ALDOB, LCP1, RBP4, DSC1, HHAT, QSOX1, F13B, PVR, ZNF845, VWF, PTGDS, AGT, PON1, RARRES2, F12, APOC4, CD14, SERPINC1, OTUD7A, APOL1, TIMP1, F9, ECM1, LYZ, MMP2, USP1, GSTO1, FETUB, HPX, RNASE7, CTBS, C4A, GPLD1, SERPINA3, HP, IGFBP7, ITIH3, BTD, COL18A1, CAMP, LRG1, F13A1, GPX3, PLG, DPEP2, SMC3, P4HB, PPBP, FAH, SOD3, PROC, CFD, GSN, DBH, LAMP2, GAPDH, PDILT, TNXB, PNOC, CD44, LGALS3BP, RTN4RL2, CA1, VCL, MVB12A, SAMD9, PHC1, KRT6B, BLVRB, ASAP3, HSPA5, PROCR, CFHR5, C8G, CDH5, SERPINA7, CUL5, APOC2, THBS1, BCAM, F2, SELL, FGG, CA2, KRT19, PCSK9, ANGPTL3, KCNC2, CACNA2D1, C1S, SERPING1, HBA1, LYVE1, CFHR3, DHX58, ROBO4, REG1B, VASN, CENPE, OSBP2, APOC1, SHBG, CLEC3B, LPA, ARHGDIB, C1QC, ICAM1, IL1RAP, KRT10, IGFBP2, C4B, SERPINA6, HBB, APOD, F10, AFM, COMP, BCHE, ADAMTS13, CHGA, ALB, CDH13, OR4C45, AZGP1, S100A8, KCNA1, AMBP, SLC3A2, AHSG, CFHR2, MSH4, DSG2, SLC38A10, PRG4, PROS1, MDN1, A1BG, CFH, EFEMP1, TTR, SERPINF1, CFB, MBL2, CD163, CP, ITIH4, C2, CARD10, APOB, C1QA, LTF, GGH, MCAM, CST3, RPL24, CRP, PF4, CSF1R, B2M, TGFBI, RNASE2, ACTB, MAGEB17, CPN2, NRP1, CPN1, CRTAC1, LDHB, PRDX2, ALDOA, PCOLCE, FCGR3B, KIFC3, ITIH2, APOC3, IGFALS, SERPINA4, C1QB, PI16, CPB2, HABP2, SERPINA10, APOE, GLIPR2, SAA4, NISCH, ASGR2, PFN1, KRT2, APOA2, MEGF8, MAN1A1, C4BPB, APOA4, SERPINA5, F5, CD5L, VTN, CORO1A, KRT1, LCAT, SAA2
Column: pone.0046153.s003.xls-Table_S1-Unnamed_1
Caption: with their peptide information, molecular functions, biological processes and subcellular localization are provided in **Table S1**  List of all plasma proteins (n = 296) identified in the study along with peptides, molecular function, biological process and localizations.(XLS)  Click here for additional data file

Paper: PMC3461020
